Gene lists read by software from the paper's tables and supplementary files (Rummagene). Names were converted to human gene symbols, whatever the organism studied; row order is not kept.

Genes (15): ANKRD18B, ASXL1, DMD, ESR2, FBN3, GATA2, IDH2, IGSF8, OBSCN, PLA2R1, POU3F2, RUNX1, S100A4, TP53, U2AF1
Column: leu201517a.nxml--Gene
Caption: and identified leukemia-specific subclonal populations in four individuals up to 12 years before diagnosis (**Table 1**)  Patient-specific leukemia-associated somatic mutations identified by ECSOBSCNTP53RUNX1DMDASXL1GATA2U2AF1S100A4IGSF8PLA2R1POU3F2ANKRD18BESR2FBN3IDH2

Paper: PMC4497921
